Paper: PMC11820947
Source: Rummagene, which extracts columns of genes from supplementary tables. Genes are given as human symbols even where the study used another organism, and not in the table's order.

Column: molecules-30-00670.nxml-Table_1-Gene_Symbol
Genes (7): GPI JUP SDHD UGDH GMDS UGP2 GALE
